Paper: PMC4127228
Source: Rummagene, which extracts columns of genes from supplementary tables. Genes are given as human symbols even where the study used another organism, and not in the table's order.

Column: BMRI2014-872170.nxml--Unnamed_0
Caption: cystitis glandularis and accompanied with or without upper urinary tract obstruction were not significant (**Table 3**)  Immunohistochemical expression of cystitis glandularis with and without upper urinary tract obstructionP53Ki67P21MMP-9MUC1MUC2COX-2
Genes (5): MMP9, MUC1, MUC2, PTGS2, TP53
